Paper: PMC8358886
Source: Rummagene, which extracts columns of genes from supplementary tables. Genes are given as human symbols even where the study used another organism, and not in the table's order.

Column: JCMM-25-7935-s003.docx-1-Supplemental_Table_II_Cell_molecules_for_macrophage_identification_and_characterization
Caption: label and characterize AV+MV with bioactive and biomarker molecules from their parental cells. Table **S1**  Table S1  Click here for additional data file
Genes (6): MRC1 CD80 LRP5 CD163 CD14 CD83
